Gene lists read by software from the paper's tables and supplementary files (Rummagene). Names were converted to human gene symbols, whatever the organism studied; row order is not kept.

Genes (89): ACTB ALB ALOX12 ANGPTL7 AOX1 APOE ATOX1 B2M BNIP3 CAT CCL5 CCS CSDE1 CYBA CYGB DGKK DHCR24 DUOX1 DUOX2 DUSP1 EPHX2 EPX FOXM1 GAPDH GLRX2 GPR156 GPX1 GPX2 GPX3 GPX4 GPX5 GPX6 GPX7 GSR GSS GSTZ1 GTF2I HPRT1 IPCEF1 KRT1 LPO MBL2 MGST3 MPO MPV17 MSRA MT3 NCF1 NCF2 NME5 NOS2 NOX5 NUDT1 OXR1 OXSR1 PDLIM1 PNKP PRDX1 PRDX2 PRDX3 PRDX4 PRDX5 PRDX6 PREX1 PRG3 PRNP PTGS1 PTGS2 PXDN PXDNL RNF7 RPL13A SCARA3 SELENOP SELENOS SFTPD SGK2 SIRT2 SOD1 SOD2 SOD3 SRXN1 STK25 TESMIN TPO TTN TXNDC2 TXNRD1 TXNRD2
Column: pone.0051544.s004.docx-0-Symbol
Caption: to the maximum detected (red). All genes tested in the array are listed on **Table S1**  List of genes that are included on the Human Oxidative Stress and Antioxidant Defense RT2 Profiler PCR Array (Biosciences). (DOCX)  Click here for additional data file

Genes (17): ANGPTL7 APOE CCS CYGB DGKK DUOX2 FOXM1 GPR156 LPO PRDX1 PRDX5 PRG3 SCARA3 TPO TTN TXNRD1 TXNRD2
Column: pone.0051544.s005.docx-0-Symbol
Caption: SH-SY5Y cells, the profile of 84 genes was not significantly affected as shown in **Table S2**  mRNA changes after OHT addition in SK-N-JD cells.- RT2Profiler human oxidative stress and antioxidant defense PCR Arrays (Bioscience) were performed according to the manufacture’s protocols. Expression levels were compared between with and without OHT addition. Hypoxanthine phosphoribosyltransferase 1 gene was used as control for each gene expression calculation, and the extent of change in the expression of each gene was calculated by the ΔCt method. We show the genes that were indicated on Table1.(DOCX)  Click here for additional data file

Paper: PMC3520901
